Paper: PMC9394383
Gene lists read by software from the paper's tables and supplementary files (Rummagene). Names were converted to human gene symbols, whatever the organism studied; row order is not kept.

Column: cd-21-0683_supp.xlsx-Supp_Table_2-Supplementary_Table_2_List_of_cell-type_markers_from_literature_used_for_annotating_cell-states
Caption: Click here for additional data file
Genes (22): LIPF, REG4, PLD4, CD8A, RGS5, CD163, LUM, PLVAP, DCN, MUC5AC, FN1, CDH1, TFF3, TNFRSF17, ACKR1, TFF1, MS4A1, PGA3, KIT, KLRD1, NOTCH3, IL2RA

Column: cd-21-0683_supp.xlsx-Supp_Table_4-Supplementary_Table_4_List_of_genes_used_for_module-based_gene_expression_analysis
Caption: Click here for additional data file
Genes (237): OVOL2, VAV3, PLEKHO1, CD2AP, FAM174B, PLXNC1, SERPING1, CTSK, SNAI1, PTX3, BMP7, EPCAM, MAF, VPS13A, LHFPL6, TGFB2, VIT, MS4A6A, CBLC, CRISPLD2, IL1RN, TSPAN1, ANGPTL2, ITM2A, LAD1, MISP, CLEC2B, TNFSF13, AKAP12, PPL, ERBB3, SFRP1, SLIT2, CEACAM1, S100A14, ALOX5, TWIST1, LOX, ASPN, QKI, KRT7, SLPI, PTPRC, TJP2, COL5A2, ITGB6, PLS1, SACS, EPHA1, SPINT1, NR3C1, EPS8L1, DPT, LLGL2, DESI1, MYLK, EVPL, HIF1A, TCF4, PMP22, CDH11, MYO5C, GRHL2, FLI1, TJP3, PCOLCE, CXCL12, ERBB2, SDC4, LY96, SLC44A4, SPDEF, MPDZ, ADAP1, SRGN, KCNJ8, CD46, ZEB1, CD163, CDK14, B3GNT3, SAMSN1, CCL8, GDF15, AHNAK, CEACAM6, COL6A1, TPM2, RBM47, CYP1B1, CDH2, ZEB2, SH2B3, SNAI2, AP1M2, EVI2A, CAVIN1, TMC6, ZCCHC24, COL1A1, ELF3, FBLN1, FUT3, CD24, TMPRSS2, TNC, FAP, FGFR3, MMP2, CSF2RB, MFAP4, ITGB4, POPDC3, ECM2, LGALS1, SH3YL1, CALD1, KRT19, FSTL1, IGF1, PPFIBP2, PTK6, HEG1, FERMT2, WIPF1, OLFML2B, BGN, GZMK, SLC37A1, ST14, FN1, ZFPM2, NAP1L3, TOM1L1, ADGRG1, TNS1, ISLR, CEACAM5, PALM2AKAP2, DENND5A, ARHGDIB, CXCL13, SOX9, OAS1, GIMAP4, BCAS1, AGR2, ARHGAP32, GREM1, C1S, CGN, F11R, CLDN7, DPYSL3, VAMP8, MUC1, DCN, FXYD6, VIM, ADAM15, RTN4, ENPP2, ESRP1, AKT3, PRR15L, CXADR, CAV1, ERMP1, SPARC, GIMAP6, P3H1, MYO1D, BNC2, TMPRSS4, SCNN1A, WWTR1, EPN3, JAM2, BAG2, CLIC4, CXCR4, CLDN4, VSIG4, SH2D3A, DDR2, CHRDL1, PPP3R1, JAM3, CTSH, MRC1, SERPINE1, CKMT1A, FGL2, EMP3, FHL1, DSC2, CEP170, PDGFC, PRSS8, GLYR1, FBP1, SLC35A3, PTGDS, JCAD, CDS1, CLDN3, HDHD3, PTGIS, IRF6, MEOX2, TACSTD2, RAB25, VCAM1, LOXL2, FBN1, BICC1, VCAN, SYNE1, PYCARD, RUNX1T1, GALNT7, HGF, IL10RA, AREG, SFRP2, ARAP2, WNT5A, CYB561, SERPINF1, CDH1, SERINC5, SORD, MS4A4A, OCLN, SPARCL1, COL6A2, CDC50B

Column: cd-21-0683_supp.xlsx-Supp_Table_4-Unnamed_1
Caption: Click here for additional data file
Genes (17): PKN1, JAG1, EGFR, ROCK1, ITGB4, CALD1, TACSTD2, PDGFRB, RAC1, SRPX2, VIM, STAT3, FN1, NODAL, SORD, TGFB1, ITGB1

Column: cd-21-0683_supp.xlsx-Supp_Table_4-Unnamed_4
Caption: Click here for additional data file
Genes (9): TAGLN, CTHRC1, S100A4, PDGFA, ACTA2, ASPN, COL8A1, CSPG4, THBS2

Column: cd-21-0683_supp.xlsx-Supp_Table_4-Unnamed_5
Caption: Click here for additional data file
Genes (9): INHBE, ACVR1B, ACVR2B, ACVR1C, ACVR1, INHA, INHBA, ACVR2A, INHBC
